Gene lists read by software from the paper's tables and supplementary files (Rummagene). Names were converted to human gene symbols, whatever the organism studied; row order is not kept.

Genes (7): ZC3H15, MYH15, TTLL6, MXRA5, SNX5, SRRM2, ROCK2
Column: main.nxml-Table_5-Gene_name

Genes (11): ROCK2, CKAP2, ANXA4, HSPH1, TTN, EEF1A1, CANX, MAP4, CAPRIN1, HSP90AB1, EIF5B
Column: main.nxml-Table_6-Unnamed_1

Genes (157): AHNAK, GALNT2, RPL7, RPS2, TNPO1, DLST, RPL35A, CTSV, RPL15, EPRS1, RPS11, XRCC6, RPL6, RPS6, SNRPF, H2AX, PVR, NID1, FBLN1, RPL32, RPL13A, AGRN, THBS1, ANXA1, RPL24, CCN2, LOXL2, IGFBP7, TIMP2, RPL27, RPS19, ALYREF, SHMT2, NUCLEOLIN, RPL22, AARS1, RPL28, RPL19, PAM, SSBP1, BTF3, EIF2A, TAGLN2, MCM2, P4HB, COL4A1, RBBP4, RPL27A, ATP5F1A, FAM3C, CIAO1, FAU, EIF3F, THRAP3, ECH1, NAP1L1, BPNT1, HSPA5, EIF3J, TXNDC5, TWSG1, PSMA3, LMNA, AREG, HSPD1, UBA1, RPL21, CBS, PPIA, EFNA1, CDV3, HIBADH, RBP4, RPL4, DPYSL2, TXNRD1, PDIA3, TRA2B, LAMP1, PGD, KRT18, COLGALT1, RPL7A, RPS4X, IMPA1, MCM3, TUBB4B, TGM2, DDX21, UBA2, TPT1, CS, AHCY, TUBA1A, PLEC, RPL10, HNRNPC, SMC4, IQGAP1, DSC3, EEF1G, H2BC14, DSC2, CCT5, ANP32B, G3BP1, PPA1, HSPA9, LDLR, ADSL, RPSA, SDHA, PSMD11, MIF, LRRN4, RPS23, ILF3, RPS8, PSMC6, MDK, PTK7, MAGOHB, ATP5F1B, ME2, RPL29, SNRPD3, RPL3, SORD, CLUH, GLG1, GPC1, SSB, TIMP1, TRA2A, RPL13, PTPRF, LAMC1, TMSB4X, CLSTN3, RPS3A, SH3BGRL, UCHL3, SRP9, RPL14, PSMD14, GDI2, RPL18, COL18A1, XRCC5, GSN, NUDC, ASNS, ERH, FKBP1A, HSPE1, VIM, PPIL1
Column: mmc2.xlsx-secretome_1h30_n2_heatmap-T_Gene_names; mmc2.xlsx-secretome_1h30_n2_heatmap-T_Gene_names_1

Genes (120): IGFBP7, RPS2, RPL24, RPL27, RPL7A, HSPD1, RBBP4, FAM3C, MAGOHB, VIM, ATP5F1A, GPC1, PSMA3, CS, ALYREF, LMNA, DSC2, PLEC, CTSV, LRRN4, TRA2B, TXNDC5, CCN2, SORD, PSMD14, TIMP2, RPL22, DSC3, RPL13, SH3BGRL, RPL19, CBS, RPS8, HIBADH, RPL27A, GDI2, PVR, PPIA, PDIA3, RPL18, COL18A1, RPL21, IMPA1, RPL35A, MIF, NID1, FBLN1, H2BC14, HSPE1, RPL29, UCHL3, THRAP3, RPL32, PTK7, PAM, LAMP1, ERH, LDLR, GLG1, HSPA5, DLST, FKBP1A, RPL13A, TXNRD1, SMC4, ADSL, RPS3A, SNRPF, GSN, HNRNPC, CLSTN3, RPL4, COLGALT1, AHCY, FAU, SSB, AGRN, RPS6, RPS19, UBA1, RPS11, MDK, RPL7, CIAO1, THBS1, COL4A1, RPL6, AREG, DPYSL2, RPL28, PPIL1, SHMT2, RPSA, SDHA, P4HB, AHNAK, RPL10, TWSG1, H2AX, SNRPD3, TMSB4X, RPS4X, TIMP1, TRA2A, LAMC1, ME2, PTPRF, RPL14, KRT18, RPL3, ATP5F1B, BPNT1, SRP9, RPL15, LOXL2, EPRS1, RPS23, GALNT2, SSBP1, ECH1
Column: mmc2.xlsx-secretome_1h30_n2_cluster-Unnamed_9

Genes (37): PGD, TNPO1, TGM2, PPA1, TPT1, ANP32B, RBP4, IQGAP1, PSMC6, UBA2, TUBA1A, NUCLEOLIN, ILF3, NAP1L1, CLUH, ASNS, ANXA1, XRCC5, XRCC6, BTF3, HSPA9, EFNA1, DDX21, NUDC, MCM3, EIF2A, PSMD11, MCM2, EIF3J, G3BP1, CCT5, AARS1, EIF3F, TUBB4B, CDV3, EEF1G, TAGLN2
Column: mmc2.xlsx-secretome_1h30_n2_cluster-Unnamed_13

Genes (222): ENO1, CST3, ANXA1, HEXB, CTSB, AHSA1, SLC3A2, SNX2, PDCD5, NRDC, GLRX3, TGFB1, PDXK, B4GAT1, ARPC5, PDLIM1, GPI, LSM1, ZRANB2, SNRNP200, NHERF1, EPRS1, TUBB, CIAO1, TRAPPC3, ENSA, ACOT7, CAPN1, APP, ACTL6A, AP2A1, IDH1, PSMD14, TBCA, HSP90AB1, EIF3H, SGTA, HLA-A, TPD52L2, DCTN3, LDHB, APRT, ARPC2, DDAH1, LDLR, PROS1, GGCT, BCAT2, NPM1, CLTB, AIFM1, ALDOA, ARPC1B, LTA4H, GOT2, RNMT, VPS4B, EGFR, ANXA6, AGRN, HSP90AA1, GNAI2, TXNL1, SNRPA, IPO5, OGA, PLOD3, LDHA, PRSS23, SF3B1, PGLS, SNRPB2, APOA1, CLIC1, TIPRL, S100A6, ADAM10, QSOX1, CSTB, UBA6, PFN1, VPS26A, CLUH, SMC2, NUDT3, WDR1, DFFA, KRT18, SH3BGRL, PGK1, SPAG9, ARPC3, VGF, HMGN1, HNRNPDL, CSDE1, CLTA, VIM, ATRN, HPRT1, COL4A2, TXNDC12, EIF3J, FH, RBP4, EIF2S1, TIMP1, CLSTN1, RPLP1, PSMD9, EIF3F, CTSD, DNPH1, GSTP1, LMNA, THBS1, PTMA, DENR, EIF3D, PLAU, PARP1, PSAP, CCN1, RRP9, DDAH2, DLD, CALU, SNRNP70, ANXA4, BUB3, QDPR, CS, PNP, PPIH, SERPINE1, LAMA5, SDCBP, HSPB1, ENO2, GAPDH, PYGL, HNRNPC, ATP1A1, NARS1, TPM1, NUDT21, MT2A, PSMD12, HNRNPR, GSN, PGM3, IGF2, AK1, MATN2, PSMD11, PDCD6, SNX3, UROD, EIF3G, NACA, ACTN4, CA2, RPLP2, SYNCRIP, RTCA, HMGN2, ASL, DNAJC8, MET, P4HB, IPO7, LGALS1, AP3B1, KPNA6, CDK1, HAT1, DNM1L, EDF1, PFDN1, PSMG1, EPB41L2, RPSA, DHX15, HMGB3, TPP1, PHGDH, BANF1, PPP6C, ATP5F1B, PPM1G, PLIN3, ZPR1, UQCRH, SSB, SRSF10, FLNB, PSIP1, SOD1, COL4A1, PRMT5, RHOC, ANXA5, BPNT1, XPO1, TPM3, ITGB1, PFDN6, PSMD3, PSMA7, DBI, APOA2, GLA, TGOLN2, CTSV, ASNS, HSPA4L, COPE, ALDOC, PFAS, RPS17, LAMB1, EIF5B
Column: mmc2.xlsx-secretome_1h30_n2_all_proteins-Unnamed_1

Genes (1030): TGFB1, RPL22, COL6A1, RUVBL1, SEC13, ELOB, PGK1, GLA, METAP2, SDHA, ACO1, HNRNPA2B1, TXNDC5, PDLIM5, NPM1, PSMD9, CLSTN1, EIF3D, LRPPRC, RPS20, ASNS, COL5A2, PLOD3, TWF2, RPS21, RPS14, SUCLG2, IGFBP7, PSMC2, ABRACL, HDGFL2, GOT1, EIF3L, MAP4, PLAU, TUBB3, PFN2, MYL6, PTPRF, DYNLL1, PPIL1, PFDN4, DNPH1, CTSB, TBCB, ITGA3, RPS23, SNRPD2, PDIA4, PARP1, UBE2N, HNRNPU, FBLN1, IMPDH2, SAMHD1, TMOD3, RPL27A, TUBA4A, RPL34, APOA1, RAP1GDS1, CNDP2, ATP6V1A, USP5, ACAA2, ACTB, NQO1, CYFIP1, PSMC3, HNRNPAB, ERH, MYDGF, EIF3B, GDI1, SF3B3, SNRPB2, DAZAP1, RPL13, COL6A2, RPE, RBM8A, NUDT21, CAD, STMN1, ENAH, TKT, NHLRC2, THUMPD1, TXN, XRCC5, CPNE1, HNRNPH3, PSPH, PSMC5, HMGA2, DSG2, CORO1C, FARSB, PITRM1, SUMO2, ACTN4, FN3KRP, MT1E, TGOLN2, MAN2A1, NACA, UBA1, ANXA5, ARCN1, RPL13A, EIF5, APP, SNX3, RPS17, S100A11, RPL21, PADI2, PIN4, PREP, RSL1D1, DCTN2, NONO, SEPTIN11, B2M, ACTL6A, RAB10, PLS3, RBBP7, YWHAE, COPS4, RALY, EIF4A3, CFL1, CNN2, WDR1, CLTB, PDXK, RPS18, GART, PSMD2, EPRS1, APRT, PTBP1, RPL10A, LRRN4, UBA6, SEPTIN7, ME2, CTTN, LASP1, TRA2B, GALNT7, RPL38, DDX6, RO60, RAP1B, TPI1, EIF3G, IPO5, HSPD1, MAT2B, MTPN, RECQL, RPS8, RARS1, TSN, ENSA, MCM4, SNX2, SMC4, QPCT, GSTP1, GDF15, OGDH, CCDC50, LMAN2, DPP3, RPL35A, HNRNPC, CALR, RBX1, CALU, MAPRE1, NAP1L1, MDH1, PAICS, SNRNP70, RPL23, EEF1D, TCP1, RNPEP, NIBAN2, RPL28, EIF4B, MVP, CSE1L, GNB2, SHMT1, SF3A3, ETHE1, PDIA6, COL18A1, PSMA4, OGFR, STRAP, CDC42, RPL17, PYGB, SUMO1, DCPS, ITPA, CSTB, PRPS1, EEF1A2, PGAM1, CD9, TIMCC, SPTBN1, CANX, LOXL2, PTMA, APOA2, FAU, PPP1CA, PRDX1, DNAJC8, RPL8, IQGAP1, PRKCSH, TIMP1, CCT4, HNRNPUL1, HYOU1, FEN1, MAP1B, CS, SCRN1, TPD52, SNRPD3, AREG, MCM6, UGP2, SMC3, METAP1, CHMP4B, SRRM2, SARNP, TXNDC17, RNASE4, ISYNA1, DDX39B, MANF, CTSL, POLE3, MEA1, FAM50A, PEPD, CETN2, P4HB, EZR, SERPINB6, NUTF2, CCT3, PSME3, CLTC, RCC2, IGF2, LSR, PSMC1, ENOPH1, ZRANB2, EDF1, ATP1A1, CSDE1, TPM3, YWHAB, RPL24, RUVBL2, NCAPD2, CRIM1, PSMD3, COPS8, ACAT1, MIF, HNRNPA3, MRC2, FASN, ATP6V1B2, GNB1, EEF1B2, GSN, RPL12, GPC1, HMGN2, SERPINH1, RDX, NIF3L1, EIF3A, CTPS1, CCT6A, IARS2, MDK, NARS1, SF3B1, ILF3, SAE1, MYH9, SHPK, PPAT, RAB14, SH3BGRL, TFPI, LTA4H, BLVRB, ARHGAP1, ANXA3, XRCC6, PFAS, GGH, SF3A2, COPS2, ABHD14B, ANXA6, HNRNPH2, DAG1, SRSF1, SRSF2, HNRNPF, CHMP1A, SPTAN1, PSMA3, PSMD12, ANXA4, SRSF6, EIF4H, PSAP, HPRT1, HSPA4L, CD320, NANS, CANT1, RPS4X, CHORDC1, BCAT2, ABCE1, OLA1, GSPT1, ANXA1, SUCLG1, LAMB2, CAPZA2, PRDX6, NUDT2, SAP18, PSPC1, YWHAZ, PQBP1, PSMB6, DCTPP1, DNAJC10, PSG9, ANP32E, NUP37, COPG1, U2AF2, PSMB2, PSMA1, LAMA5, MCM3, NOP2, DPP7, HSPH1, HMGB2, ADSS2, EIF3J, ARPC5, KRT18, BCCIP, ASL, TRIM28, LGALS1, PTGR1, ACP1, PDCD5, G6PD, EIF3H, PFDN1, CCN1, LMNA, GRHPR, PPP5C, UBXN1, VCAN, ARHGDIA, LTBP4, RBM3, ESD, PFKP, JPT1, HK1, DYNLRB1, PPIC, DNAJC9, HSPB1, FLNA, PRMT1, NMT1, PGM3, CD44, PHF5A, NSUN2, RPL11, ERP29, GLRX3, GSS, QSOX2, PLS1, SUMF2, LUC7L2, GPI, G3BP1, UAP1, APEX1, RPS27, CCT5, GLOD4, SDCBP, PSG4, NUDT1, CBX1, TALDO1, NXN, APEH, CBS, XPO1, TUBA1C, ITGB1, PSMB7, PIN1, TRA2A, SERBP1, IDI1, DLD, PRDX3, ACTR3, H1-4, CNBP, SERF2, SRP14, IL18, GMPS, IGFBP4, RPSA, COLGALT1, HNRNPR, DDAH1, RPL5, CBFB, TWF1, PRDX4, DLST, FKBP10, TPM1, DUT, KARS1, PFN1, HDGF, NUDC, SFPQ, YAP1, LRRC47, RPS28, ANXA7, RPL7A, CD59, ENO2, TATDN1, MACF1, DBI, GANAB, PROCR, TBCD, DDAH2, RPS26, PSMC6, TIMP2, RPS9, LDHA, RPL23A, RPL15, HNRNPK, CACYBP, PTMS, PPP2R1A, RPS12, ECHS1, POLR2E, RPL6, VIM, HSPA4, WARS1, NPC2, TBCA, GNS, NSFL1C, AAMP, CTNND1, TLN1, CSRP1, RPL14, GMFB, DDB1, SNRNP200, COL4A1, SUB1, SSB, ERAP1, MAGOHB, LSM3, UCHL3, B4GAT1, DPYSL2, MAT2A, SRSF5, CDC37, AXL, LAMC1, RPS5, CTSZ, TXNDC12, EIF3I, PSMA2, RAN, COPA, BOLA2, MSN, RPS10, TMA7, PFDN2, PSMB1, ADAM10, CCT2, CAPN1, RPS2, PTPRS, ELOC, RPL32, HUWE1, RAE1, VCL, EIF4G1, DBNL, CRK, SRSF7, SF3A1, UQCRH, HSPA5, AKAP12, ACOT7, NDRG3, NUCLEOLIN, FKBP4, HSPA9, MYH10, MT2A, IDH1, AGRN, ARPC1B, VPS35, VCP, FBXO2, PPIB, PDAP1, FN1, GRPEL1, ATP5IF1, DSC2, KPNA2, GM2A, RPL10, RPL30, EFTUD2, FH, CRKL, HINT1, UBE2L3, TXNRD1, EIF3E, ARPC3, HNRNPUL2, ALDH9A1, RPS24, PRCP, UGGT1, SF3B2, CYRIB, DYNC1I2, RPS7, SNRPA, RPL19, AKR1B1, PRPF19, COPE, ADK, CTSA, OTUB1, PCMT1, EWSR1, PPP1CC, TUBA1A, COCH, WASF2, PLOD1, GOLM1, DHX15, PSMD1, H2AX, SYNCRIP, YWHAG, BCLAF1, RRAS2, GCLM, GLO1, RPLP2, RPL18, IRGQ, CTSD, PAWR, LDLR, PLIN3, RPL29, ELAVL1, DKK3, DSC3, DBN1, DNM1L, PAK2, RPLP1, GLG1, ARPC4, PGM2, EIF2S1, MICB, CASP3, SNX9, CIAO1, SND1, CLIC4, YBX3, SEPTIN9, USP14, PRDX5, PDLIM1, MAGED2, AKR1A1, FKBP1A, PGD, BTF3, CBX3, EFNA1, EGFR, FLNB, DARS1, CCT8, SDF4, ILF2, PSMA5, ATIC, PHPT1, ACTR1A, PGM1, NUCB1, CLTA, HSPA8, RPL9, CCT7, RNH1, IGFBP6, THOP1, TFG, SFN, HMGA1, THBS1, EEF2, P4HA1, NASP, NEDD8, VBP1, GOT2, CMPK1, PRDX2, HNRNPL, PTK7, PTPRK, PSMC4, SEPHS1, MICA, IL6ST, STIP1, DYNC1H1, RHOC, QSOX1, ACAT2, PSMB5, SMS, COL4A2, NID1, ATRN, DFFA, RPS19, PPP1R14B, MVD, SUPT16H, LGALS3, CBR1, TIGAR, PABPN1, NOLC1, BASP1, ANKFY1, SH3BGRL3, PPP2CA, RPL18A, UROD, HSD17B10, ADAM9, FABP5, MCTS1, SRSF9, YWHAH, ENO1, FSCN1, VASP, PDCD6, BSG, PRKAR1A, TUBB4B, AARS1, PSMD14, AHSA1, PYGL, ANP32A, TMPO, CAND1, HNRNPM, PCNP, SEMA4B, DHX9, RAB1A, ZC3H15, TPP1, TPD52L2, LDHB, GAPDH, PAFAH1B1, GNAI2, HSP90B1, CLIC1, RPL31, RPS3, TUBB, RNPS1, L1CAM, FKBP3, HSP90AA1, EIF2A, GDI2, TNC, CRYZ, CLUH, CAPG, ZYX, COPZ1, SLC3A2, HNRNPH1, AK1, ZPR1, NR2C2AP, PSMD7, RPS11, EIF3F, KHSRP, TAF15, RPS3A, TYMP, CARS1, PAFAH1B3, PITPNB, CFDP1, ALDH1A3, BCAM, PYM1, PABPC1, ATP5F1B, PSAT1, TSNAX, YWHAQ, ME1, MAPK1, VPS29, PROS1, ALDOA, DNAJA1, WRAP53, BCAT1, HMGN1, NLN, ETFB, RPL27, DDX21, PCNA, EIF6, ACO2, RAB7A, SF3B5, RPS13, DDX17, AIMP1, GRB2, HSPE1, PABPC4, SPP1, MET, DCTN1, SHMT2, CAPRIN1, DSTN, SF1, KIF5B, TNPO1, NAA15, BLVRA, MCM2, CORO1B, CLU, SOD1, SRP9, SAFB, TNFAIP6, CDK1, POFUT1, COX5A, PDGFB, UBE2V1, TPT1, NUCKS1, MTAP, PTPA, CD109, PPIA, ERO1A, GSTO1, TCEA1, ARPC2, HAVCR1, S100A6, EML4, GFPT1, NIT2, ALYREF, PDIA3, VPS26A, TAGLN2, NME2, FUS, HNRNPDL, CAPZB, TWSG1, TUBB6, UFC1, LAMB1, TGM2, HIBCH, SLIRP, PKM, FUBP1, TINAGL1, LAMP1, BID, NPEPPS, CCDC124, CAST, PDCD6IP, TPP2, PVR, MCAM, PAM, MTHFD1, EEF1G, VGF, PFDN6, HSP90AB1, HIBADH, GNPDA1, PEBP1, ECH1, AIFM1, RPL36A, SDC4, STC2, APLP2, SERPINE1, CA2, ERP44, TNFRSF12A, TPM4, RPL7, AHNAK, RPS6, HEXB, OXCT1, ADH5, AHCY, ACLY, SNRPF, SECTM1, DCTN3, ADGRG6, PPM1G, ADSL, UBA2, BTD, IST1, IMPA1, CLSTN3, BANF1, SRM, PA2G4, CAT, AK2, EIF5B, CDV3, BUB3, TKFC, SSBP1, TARS1, PSMA6, PHGDH, COTL1, CFL2, PCBP1, CNPY2, EIF3M, ATP5F1A, HARS1, NUCB2, RBBP4, VAT1, BPNT1, GNAS, PPP1CB, CCN2, KPNB1, EPB41L2, PRKDC, RBP4, NAP1L4, RANBP1, PTGES3, NAPRT, PPP6C, MATN2, RTCB, VARS1, PARK7, GGCT, YBX1, MATR3, GALNT2, FDPS, CTSV, CSNK2B, PSMD11, MYG1, TMSB4X, PGLS, UBE2I, RACK1, HLA-A, CST3, PSMB3, CAP1, MCM7, PNP, FAM3C, PSMA7, RPA3, ANP32B, TXNL1, GRN, ACTN1, SMC2, CAPZA1, RHOA, RCN1, MDH2, NUDT5, GFUS, HNRNPD, RPL3, RRP9, EIF4A1, RPS15A, SRSF3, ACTR2, LAP3, SNRPE, SSRP1, TRMT112, LMNB2, HDAC1, PSMD4, MRTO4, PLEC, XPNPEP1, PPA1, H4C1, ALDOC, H2BC14, DENR, C1QBP, TIMM8A, RANGAP1, RPS16, RPS25, THRAP3, RPL4, YARS1, NHERF1, IGF2R
Column: mmc2.xlsx-secretome_1h30_n2_all_proteins-Unnamed_3

Genes (982): ISYNA1, STRAP, NOLC1, CSRP1, POFUT1, RPL15, RRAS2, LMNB1, AIFM1, TPD52L2, PGAM1, RPL27, FAHD1, DSC3, FUS, MCM4, PPME1, HNRNPAB, RPL7A, PHGDH, ATIC, RPL19, USP7, GLG1, EIF4H, FLNA, DARS1, LTA4H, DAZAP1, BTD, NLN, PTK7, CCT6A, ACTN4, SNRPA, RPL12, PSIP1, GLOD4, NAA15, TIMCC, SF3B2, OLA1, PA2G4, NDRG3, EEF1D, EIF3L, RPL23, DNPEP, ENO1, PPIB, OTUB1, UQCRH, NID1, HNRNPDL, EIF2A, ACO2, LRRN4, CAPN2, PADI2, ANKFY1, NPC2, TPP2, PRMT5, HSPA8, ESD, TSN, S100A11, TMSB4X, DNAJC9, PDCD6IP, TPT1, TLN1, NPM1, CRK, RPL8, KRT18, GLO1, HSP90AB1, DYNC1I2, CCT2, EGFR, LSM3, SERPINB6, ACLY, RPS2, RPL28, CLSTN3, H4C1, NUTF2, NSFL1C, CRIM1, HSP90B1, CDC37, CAPG, RPL10, PTGES3, AKAP12, FKBP2, QSOX2, PSPC1, PPP1R14B, SRM, ADGRG6, SF1, DCBLD2, PQBP1, RPL9, U2AF2, ATP6V1A, HNRNPUL2, DCPS, CAPZA1, TMPO, RPL14, TWSG1, USP5, HSP90AA1, MRC2, IDI1, HUWE1, CBX3, EEF1B2, WDR77, GDF15, GBE1, COPS2, RPL6, HSD17B10, CLTA, TUBA1C, EIF2S1, COPB2, AARS1, PPAT, PSMD14, PROS1, CCN2, GFPT1, ANXA7, NUDC, CNBP, DBNL, PSMA2, HSPB1, CAT, RPS3A, ERP29, RPL35A, CTSZ, YBX3, TUBB2B, RPLP1, COPB1, SDC4, LRRFIP1, PLIN3, PSMA5, RAD23B, DSTN, ITGB1, ACTN1, PDGFC, CST3, GOT1, FAM3C, PEA15, MTPN, SNRPE, PGM1, FKBP3, NSUN2, RPS5, TKT, FBLN1, SERBP1, ITGA3, ARPC1B, PSME2, RNH1, TNFRSF12A, NAPRT, RPL4, ANXA3, PDXK, ILF3, PCMT1, MYH10, CTSA, ADH5, TFG, NHERF1, DBN1, RECQL, YWHAE, RANGAP1, ANXA11, MCM7, H2BC14, RPS11, GINS3, G3BP2, PPP5C, TMA7, COLGALT1, ATP6V1E1, PRKCSH, COTL1, FH, RPS16, PRDX3, AHNAK, CAST, CTSV, DCTN1, ELOC, DLD, BOLA2, SNRNP70, CCT3, BANF1, CTSC, PYM1, DBI, UBXN1, IGFBP6, TGFB1, PAICS, EPB41L2, CTSD, ACOT7, ANXA6, NME2, HNRNPK, PSMD1, PREP, DUSP3, MANF, ARPC3, PSMD8, CROCC, PGLS, PLEC, PSMD2, SNRNP200, TRMT112, WARS1, FKBP4, VAT1, SHMT2, CDK1, ECPAS, PCNA, NCKAP1, ACAT2, CYFIP1, H2AX, SF3A1, PSAT1, ATP6V1B2, MRTO4, YWHAB, COPS8, APRT, HNRNPC, RPS20, SDCBP, ERP44, IST1, CALR, TRA2B, PSMB7, PSG9, TCP1, EFNA1, SERPINE1, RPL5, GLA, COPE, PARP1, THRAP3, ASNS, APP, HSPH1, RPL32, MTAP, GM2A, SMS, PPP1CB, LDLR, CHMP1A, MCM3, RPLP2, DAG1, ACTR2, CYRIB, PSPH, TGOLN2, PSMD12, JPT1, DHX9, WRAP53, NUDT5, MYDGF, RANBP3, MCM6, RPL30, PSME3, IMPA1, GPC1, SARNP, PTBP1, WDR1, USP14, IDH1, PLPBP, EDF1, GPI, RPL38, LSR, GDI1, SHPK, PSMC2, B2M, ATP1A1, AHSA1, MCAM, RPS14, PAM, XRCC6, CCT7, RBBP7, GALNT2, EIF5, PPP1CA, SNX3, FEN1, HYOU1, RNMT, ELAVL1, APOA1, ALDOC, GMFB, PSMD7, ANP32A, PLOD1, HSPA5, CCDC124, VBP1, PDGFB, SNRPD3, PVR, PFAS, EIF4A3, RPS18, SUB1, ALDOA, EIF5B, SRSF3, CCT8, TNPO1, COPS5, PRDX4, NIF3L1, SEPTIN7, ADI1, PFKP, OGFR, POLR2E, PTMA, SF3A2, ABHD14B, UBE2I, BCAT1, RDX, CCDC6, RBM8A, DSG2, MAP4, MET, MAT2A, CAPZB, PPIC, PCNP, FN1, NUDT21, RPS7, NASP, POLR1C, GSN, TUBB4B, RAB7A, HNRNPH3, RARS1, COPG1, YWHAQ, ME2, HNRNPA3, PRDX2, CASP3, TXN, CSE1L, DENR, FKBP10, SRSF1, CALU, PNP, DCTPP1, RO60, UAP1, PFDN2, TUBA1A, TGM2, UBA1, HNRNPF, NPM3, PSG4, BLVRB, MDH2, EIF3G, PCBP1, TBCB, CSTB, BCAT2, RPL18A, TAGLN2, ANXA1, RPS28, MTHFD1, DDB1, LUC7L2, PDIA4, SNX12, CLIC4, B4GAT1, AHCY, NOTCH2, CDV3, FUBP1, SEPTIN9, ADK, FAM50A, SRSF6, ERAP1, SEC23A, ENO2, RCC2, TPI1, PDLIM1, OSBP, C1QBP, HMGN1, VPS26A, LDHB, MDK, LAMC1, PSMC3, ECHS1, PAK2, LGALS3, SAE1, LIF, SEMA4B, RPL27A, CD109, PEBP1, ACTL6A, PLAU, PDCD5, SUPT16H, CAPZA2, NRDC, G3BP1, RPS9, MAT2B, LMAN2, NQO1, EEF1A2, SOD1, CPNE1, PRKAR1A, COL18A1, VCL, CBFB, EIF4B, PSMB3, SUMO1, PABPC1, UBA6, CDC42, DHX15, SPP1, FDPS, FLNB, ENOPH1, GRB2, CD44, EIF3E, PKM, VCP, EIF4G1, ALDH9A1, ANXA4, METAP1, STMN1, CNDP2, ERO1A, DFFA, DSC2, GSTO1, HARS1, TPM3, RHOC, LAP3, DYNC1H1, PPP2R5D, RANBP1, ALYREF, QDPR, TRA2A, EZR, APLP2, SSB, LAMA5, LASP1, RNASE4, RHOA, HMGN2, ZPR1, SRSF5, CLIC1, NUCLEOLIN, PRKDC, EPRS1, ECH1, SECTM1, SRSF2, PLS3, DTD1, ATP5IF1, RPS13, PSMC1, KARS1, MVD, PFN1, RAB1A, VPS35, MIF, APOA2, TXNDC5, EML4, ELOB, EIF3D, HNRNPD, HDGFL2, PPA1, DCK, SF3B3, DDX17, ARPC5, AGL, GNPDA1, AIMP1, HDGF, UCHL3, CFL2, TBCD, TNC, HEXB, NIBAN2, ADSL, METAP2, HAT1, MCM5, PSMA3, PTPA, GRWD1, HNRNPA2B1, IL6ST, HMGA1, TINAGL1, P4HB, RBP4, TAF15, SF3B1, GNS, PDIA6, APEH, SNRPD2, REXO2, GRHPR, HSPA4, CORO1C, RBBP4, RAN, LDHA, MT2A, KPNA2, CUL2, CAND1, PIN1, KPNB1, RPA3, SSRP1, RPSA, RCN1, GMPS, YARS1, ANXA5, GSPT1, HMGB2, CHMP4B, PRDX1, EIF3B, GLRX3, G6PD, MDH1, TUBB, LMNB2, PSMC6, STIP1, PSMA6, SPTAN1, CARS1, SDF4, TXNRD1, HPRT1, IL18, GSTP1, HNRNPL, PROX1, RPL21, RUVBL1, PDIA3, SCRN1, TXNDC12, PGK1, AXL, RALY, EIF3J, ATP5F1B, SAFB, RPL13, DDX21, RPS17, AK2, MATN2, HSPD1, NUCKS1, YWHAZ, ACP1, RPS15A, GOLM1, TRIM28, SNX2, RUVBL2, ITPA, SMC4, CSDE1, CCN1, ATRN, SUMF2, RPL23A, TPD52, ARHGDIA, EIF3H, RPS8, HIBCH, PFN2, RPS21, TFPI, CFL1, CMPK1, DDAH1, CNN2, PAFAH1B3, GNAS, RPL24, RPS4X, AKR1A1, DYNLRB1, RBM3, SRSF7, CCT5, PTMS, H1-4, PSMD11, SDHA, AK1, CANT1, PTPRK, HNRNPUL1, GGH, RPS10, ACTB, DCTN2, HDAC1, CRKL, SLC3A2, PSMD9, MYH9, SYNCRIP, BLVRA, PIN4, CHORDC1, MAN2A1, PSMD13, TARS1, AAMP, SRSF9, CBS, GART, PFDN1, CAPRIN1, KIF5B, COPS4, LRPPRC, ZRANB2, CAPN1, QPCT, LGALS1, NUCB1, BASP1, EIF3K, XPNPEP1, CLUH, PPP2R1A, VARS1, LAMB2, PDAP1, DNAJA1, CTTN, PFDN4, YBX1, PEPD, IPO5, SNRPF, NCAPD2, CCT4, PPIA, EIF3A, AKR1B1, RPL31, HINT1, ADAM10, CIAO1, NUCB2, HSPA9, GSS, RAP1GDS1, UBE2N, PROCR, GNB1, GNAI2, UGP2, THOP1, CORO1B, SHMT1, TUBA4A, CSNK2B, CACYBP, HNRNPM, RPS12, RPS19, YWHAH, BTF3, MAP1B, SFPQ, GDI2, SFN, ALDH1A3, KHSRP, PLS1, HLA-A, CLU, PACSIN2, FAU, ARPC2, LMNA, RPS25, MICA, PSMA1, PGD, SMC2, CTPS1, DNM1L, VPS29, VASP, SPTBN1, PRPS1, IGF2, PSMB6, PYGL, HAVCR1, RNPEP, EWSR1, PRPSAP1, DDAH2, PAFAH1B1, ELP1, TXNDC17, NAP1L4, LOXL2, COL6A1, NIT1, RPL34, TUBB6, RPL11, PSAP, MYL6, SRRM2, EFTUD2, DKK3, AGRN, CS, PSMC4, APEX1, TIGAR, SUCLG2, SEC13, SND1, RPL13A, ARPC4, PARK7, GOT2, EIF3I, UFC1, PPP1R7, GANAB, TIMP1, HSPA4L, FSCN1, NAP1L1, NMT1, TNFAIP6, SRP14, SUMO2, IRGQ, PSMD3, RPL10A, LAMB1, ACTR1A, PRDX5, PABPC4, CLSTN1, DCTN3, RPL29, THBS1, ADSS2, CBR1, COL4A2, RACK1, GRN, CD59, COPA, PLOD3, SERPINH1, EIF3F, RPL7, CTSB, TPR, MSN, PPP2CA, PSMD5, ANP32E, PTGR1, TATDN1, SMC3, ARCN1, NAA10, TWF1, TPM4, TBCA, LSM1, RPL18, VIM, ACO1, GNB2, TALDO1, RPS24, ACTR3, YWHAG, DNAJC8, XPO1, HNRNPR, DPP3, PPM1G, IMPDH2, TIMP2, BID, PFDN6, DDX39B, MAPK1, PYGB, MYG1, ZYX, LAMP1, UBA2, TXNL1, RTCB, RPS27, ANP32B, L1CAM, NEDD8, BUB3, RPS23, EIF4A1, EIF3M, NARS1, RPS3, PRDX6, EEF2, ERH, EHD1, HNRNPU, ADAM9, NME1, AASDHPPT, SH3BGRL3, RPL22, CAD, DPYSL2, HNRNPH1, SEPTIN11, DUT, MAGOHB, BSG, CNPY2, GAPDH, GFUS, S100A6, NXN, FKBP1A, CD9, FASN, RPS6, NPEPPS, QSOX1, LRRC47, UBE2L3, NACA, PSMD4, EIF6, PTPRS, SNX9, TPM1, PSMC5, UBE2V1, PRCP, IGFBP7, BPNT1, TSNAX, TUBB3, PITPNB, ATP5F1A, CLTC, ACAA2, ILF2, NANS, RPL3, HSPE1, NONO, XRCC5, MAPRE1, SH3BGRL, MCM2, TUBB8, ARHGAP1, PPIL1, PTPRF, PRMT1, EEF1G, FARSB, IQGAP1, FABP5, ABCE1, HK1, AIMP2, COL6A2, PDCD6, CAP1, LTBP4, IGFBP4
Column: mmc2.xlsx-secretome_1h30_n2_all_proteins-Unnamed_5

Genes (1096): GOT1, ACTR1A, DPYSL2, GRHPR, RPLP1, PYGL, HDAC1, ARHGAP1, CLSTN1, NONO, PRPS1, PDGFB, FKBP4, DPP7, UBE2N, TRA2B, PDIA6, RBP4, HNRNPF, EIF6, ACO2, DARS1, RPL27A, SEPTIN11, PQBP1, PRDX4, ZC3H15, RPL18, CCT2, PDXK, SERPINB6, DKC1, GALNT2, XTBD1, PPP1R14B, SEC23A, PSMC5, LTBP4, EEF2, FABP5, CST3, FKBP10, IGF2, RPL14, COPE, TUBB3, SCRN1, MYL6, PSMD8, HSP90B1, ITGB1, CAPRIN1, S100A6, PPP6C, NHLRC2, ARPC4, PAFAH1B1, CBFB, NOTCH2, GBE1, RPL31, HYOU1, CDV3, RAB7A, MCM6, SRSF7, PSMD2, TUBB8, DDB1, TGFB1, ASNS, TPM3, PTPA, STIP1, IPO4, CNBP, PSMD7, ABRACL, GRN, SF1, LDHB, HSP90AB1, LDLR, TUBB6, CCT7, SEMA4B, PVR, THRAP3, DDAH2, TMA7, NAP1L1, CASP3, PSAT1, SEPHS1, HSPE1, NIF3L1, PSMD4, EPRS1, HNRNPU, CYRIB, ACTB, HK1, PPIF, VPS35, RPL35, RANBP3, XRCC5, PRDX3, API5, PPIA, SECTM1, TPD52L2, LOXL2, TKFC, PAFAH1B2, PSPH, KPNB1, CDC42, PSMA4, IGFBP4, THBS1, AK6, SNRPA, PLS3, PDAP1, VIM, SRI, SRSF6, ELOC, ALDOA, H2BC14, GAPDH, RCN1, RPL29, NAMPT, EFNA1, H4C1, TUBA1C, COL6A2, APP, EIF5B, EIF4A3, RSL1D1, PGM2, SF3B1, HSPA8, USP14, CUL2, PPA1, PLPBP, NUDT2, FLNB, B4GAT1, RPL8, DLST, TRIP10, MATR3, MRTO4, PRDX2, DCTN1, FAHD1, BPNT1, TRMT112, COL4A1, NEDD8, P4HB, HMGN1, VASP, ELOB, PDCD5, UAP1, KHSRP, DYNC1I2, CUL1, GNAS, COPA, VGF, MAT2B, RPS6, ACTN1, CDK1, NPC2, NAA15, NCAPD2, GNB2, ZPR1, TAF15, SRSF9, CFL1, WDR1, ADI1, METTL1, TUBA1A, RPS27, GSS, PSMC6, PSMA5, COL18A1, BTD, TATDN1, NUDT5, NAGK, HNRNPDL, TARS1, RPL11, NLN, RPL13, QDPR, PDIA4, SEC13, ILF2, SDCBP, ATP5F1B, EIF4EBP1, HIBCH, SOD1, PGAM1, DCBLD2, PREP, FLNA, PSMA6, VCP, RAP1GDS1, AHSA1, G3BP2, LIF, TIMM8A, RACK1, TXNL1, ANXA5, RAB1B, GLO1, ALDH9A1, PRKAR1A, DNM1L, ANXA4, OGA, PLIN3, MYG1, GFUS, CMBL, PSMB6, RAP1B, PAK2, CCT4, GNAI3, DUT, TMPO, ATP1A1, PPM1G, SUMF2, RPL9, WASF2, SF3B3, UBL5, GSN, CLIC4, PDCD6IP, ISYNA1, TBCA, SERPINH1, IPO7, BSG, PTPRF, DKK3, PFN1, SORD, UBXN1, VAT1, SRRM2, TXNDC17, ITGA3, SERBP1, TAGLN2, LSM3, TCP1, PLEC, SGTA, PPIL1, RPS18, MIF, KIF5B, RPL28, MAPK1, HDGFL2, KRT18, DDAH1, TRMT6, UQCRH, ENO1, ARPC3, U2AF2, NUCLEOLIN, ESD, PSMC4, DYNC1H1, ATP5IF1, SRRM1, CD9, PEA15, PSMG2, RTCB, DNPEP, DNAJA1, EIF3M, LRPPRC, PFN2, SNX2, PGLS, JMJD6, HPRT1, SMC4, AIMP1, GGCT, CRYZ, KPNA2, EIF4H, CAD, S100A10, LMAN2, SNX3, LAMC1, FN1, CCT3, YWHAQ, PFDN6, CTSC, YBX3, SPAG9, VPS29, IDI1, EIF3K, COPS8, PFKP, TIGAR, EEF1D, RPSA, CDC37, MAP4, DAZAP1, CCDC124, PSMD14, ARPC1A, B2M, FASN, AGRN, EDF1, PSMD12, EGFR, ANP32A, OTUB1, ARCN1, RPS2, TPM1, CALR, AXL, SDF4, RNASE4, NRDC, PSMB1, TFPI, PFDN2, EIF2S1, RPS3, PSMC3, CTSD, IPO5, NCKAP1, ACAT2, JPT1, TRIM28, HAT1, ACTR2, PLOD3, CMPK1, CLU, RNH1, ACLY, C1QBP, MCM7, ADGRG6, RPL3, RPL35A, TSN, RPS4X, MDH1, APRT, ADH5, GSPT1, AKR1B1, DCTN2, NUTF2, RPS25, BZW1, MCM4, TWF2, RUVBL2, PSMB5, PGK1, IST1, H2AX, WDR77, SH3BGRL3, PROS1, SEPTIN9, HMGA2, RPL6, RPL36A, PSMA7, MT2A, PAICS, BLVRB, NCAPH, RPS24, EPB41L2, PEBP1, CTTN, CD44, RHOC, DDX21, YWHAZ, PDLIM1, LRRC47, GMFB, LGALS1, TPR, RAD23B, NARS1, CNPY2, PCBP1, MCMBP, CAPZA2, AKAP12, QSOX2, CORO1B, IL18, NME2, EIF3L, GLA, OGFR, SUB1, TRAPPC3, CCT8, RPS20, CHMP1A, HNRNPA2B1, EIF5, AIFM1, BCAT1, RNPEP, SRSF5, CROCC, EFTUD2, VPS26A, GNG5, LAMA5, PARP1, MTAP, GNPDA1, USP5, HNRNPAB, APEH, RPL23, MAT2A, NAPRT, C1QTNF3, RPL4, QSOX1, TNFAIP6, SRSF1, UBE2L3, SNRPD3, LMNA, HNRNPL, SRSF2, AKT1S1, EEF1A2, SLC1A5, EIF3B, SAMHD1, ANXA6, ME2, ZYX, CAPZA1, TPP2, TIPRL, BASP1, FUS, AHNAK, RPS13, TUBB2B, NUDT1, ANXA7, COL5A2, WRAP53, RPS16, MACF1, COCH, SHPK, GMPS, NANS, ARPC2, PIN1, S100A11, PEPD, S100A16, ECHS1, MVD, PSME1, MTPN, UGP2, TLN1, EIF3E, SFPQ, TBCB, SPTBN1, LTA4H, TXNDC5, TPD52, CAP1, METAP2, IDH1, ATP6V1A, PSG9, DDX39B, YAP1, DLD, PROCR, RPL15, GRWD1, CLTC, NUCB1, NDRG3, XPO1, EIF3H, PTBP1, HUWE1, RPL10, CNN3, RPS11, PFAS, CBX3, HMGA1, ACOT7, HNRNPM, COPS6, MYDGF, RPL18A, PSMA2, CLUH, TNC, SYNCRIP, MET, CBS, PDCD6, SPP1, NUP37, PABPC4, H1-4, PSG4, LAMP1, PCMT1, PITRM1, DDX6, RPL19, PRDX1, TRIP13, POLE3, GPC1, EIF4G1, ATP5F1A, USP7, PTPRS, TIMP1, CORO1C, PAFAH1B3, EIF3G, RPS23, ADAM10, SRP14, STRAP, BOLA2, RUVBL1, RBM8A, GDF15, PSMA3, PA2G4, RPS8, PSMD3, EML4, IMPA1, SHMT1, CHORDC1, COPB1, MCM5, LMNB2, ATIC, SMC3, RSU1, GLG1, MAP1B, RANBP1, DHX9, APLP2, ADSS2, RECQL, TXN, RHOA, ACAA2, PHF5A, RALY, HLA-A, FBXO2, HNRNPUL2, ARPC1B, SFN, PSMD9, CCT5, IMPDH2, ETHE1, RPE, MCAM, ITPA, MCTS1, RBBP4, DSTN, PSME2, COTL1, NID1, G3BP1, HSP90AA1, UROD, KARS1, NPM1, PHGDH, PPAT, NOLC1, TIMP2, MDH2, RPS10, EIF2S2, CD59, PPP5C, EIF3A, PRPSAP1, CLTB, PPIC, HNRNPH1, PITPNB, GART, AHCY, SUMO1, XPNPEP1, TGOLN2, PTMA, P4HA1, CAT, CSTF1, AARS1, SH3BGRL, PPP2R5D, AK1, CTSV, GRB2, PRMT5, CAPZB, DAG1, MAPRE1, PRKAR2A, PACSIN2, SNRNP70, CCDC50, POLR2E, FDPS, PRKCSH, EHD1, EZR, CALU, PTGES3, YWHAH, TNPO1, NHERF1, GNAI2, PSME3, TRA2A, SNRPD2, SHMT2, HNRNPA3, LRRN4, BUB3, GNB1, HSPD1, CTPS1, TIMCC, HMGN2, SNX9, ANKFY1, HNRNPH3, RAN, PPP2R1A, PPP1CA, CCN2, VCL, PSMA1, PSMB7, DSG2, CSRP1, TPM4, CNDP2, NSFL1C, CAPG, SDHA, NUDT21, SF3A1, DTD1, PFDN1, PTPRK, RPLP2, NAP1L4, PLAU, COPB2, FAM3C, FUBP1, ERH, BLVRA, SERPINE1, PYM1, ERO1A, GM2A, GCLM, TUBA4A, ALYREF, HMGB2, OLA1, HSPA4, CSNK2B, PAWR, SPTAN1, FSCN1, PRDX5, CAND1, DSC3, HINT1, GPI, CCT6A, RPL7, BCAT2, THOP1, MATN2, SMS, SARNP, VARS1, HSPB1, LMNB1, TXLNA, UBE2V1, NUCKS1, NME1, RPS7, YARS1, HNRNPK, RPS21, PARK7, SUGT1, POLR1C, GALNS, FN3KRP, EIF3J, RPL10A, MYH9, ELAVL1, CA2, ALDOC, S100A13, RPL5, AKR1A1, RPS12, FAU, UCHL3, SND1, RPL32, HSPA9, PRPF8, EIF3I, PHPT1, ADISSP, EIF3D, DNAJC8, TSNAX, TGM2, PRKDC, GOLM1, SF3A2, EIF4B, TINAGL1, DHX15, ADAM9, PSMD13, METAP1, DFFA, RPL21, PPP2CA, HARS1, RPS15A, CACYBP, NASP, TPT1, PSMB3, ACTN4, RBM3, WARS1, CTSA, AIMP2, ILF3, MICA, UBA2, SNX12, PSAP, SNX6, RANGAP1, SMC2, TUBB, MCM3, ACTR3, LSM1, CTSZ, HNRNPC, PGD, TMOD3, PNP, GLRX3, HIBADH, NXN, IL6ST, RCC2, POFUT1, GRPEL1, PLOD1, UBA6, ACO1, ALDH1A3, CIAO1, PIN4, SF3B2, TXNDC12, RCN2, DBI, PPP1CB, PTMS, ACTL6A, EEF1B2, GLOD4, BID, CETN2, ATRN, ZRANB2, BTF3, SLIRP, TPI1, PRDX6, CCN1, SDC4, EWSR1, EEF1G, RPL13A, QPCT, ERAP1, IQGAP1, LAP3, FAM50A, NACA, PKM, UBE2I, SEPTIN10, SAE1, HDGF, YWHAB, COLGALT1, BCLAF1, SUPT16H, CLTA, UPF1, LASP1, LRRFIP1, GFPT1, ABHD14B, ADSL, RPL23A, IGFBP7, CSTB, GGH, MSN, SNRPF, FKBP3, RDX, APOA2, YWHAE, HSD17B10, STMN1, AAMP, BCCIP, RPS5, SERF2, HEXA, YBX1, PDIA3, DBNL, NPM3, COPG1, MANF, PSMD5, ANP32E, ECPAS, RARS1, HEBP2, RPL24, NUCB2, SNRPE, TBCD, RAB1A, DYNLRB1, ABCE1, LAMB2, UFC1, ENOPH1, GDI2, SAFB, REXO2, PPP1R7, SF3B5, LSR, RPS17, DSC2, TWSG1, CZIB, DNAJC9, SMARCC2, RPL12, XRCC6, PAM, SRSF3, DNPH1, LDHA, FH, PSMC1, CARS1, ANXA3, DOHH, VBP1, SMC1A, NMT1, PSMC2, NAE1, PRMT1, CSE1L, FBLN1, G6PD, TWF1, RRP9, CLSTN3, RBBP7, CSDE1, TXNRD1, MTREX, ERP29, CRKL, CYFIP1, SSB, PSMD6, RPL22, CBX1, TNFRSF12A, RO60, RPL17, SLC3A2, VPS4B, XPO5, ECH1, EIF2A, HSPH1, CBR1, RPS19, AK2, AREG, SSBP1, PADI2, ANXA1, MTHFD1, RPS3A, ENO2, PTK7, CRK, PRCP, UBA1, HSPA5, NIBAN2, SUMO2, CNN2, NQO1, PPIB, PSPC1, TKT, RPL30, CRIM1, RPL7A, HEXB, CPNE1, PPME1, SEPTIN7, EIF3F, RPS28, GOT2, NT5DC1, ERP44, RPL27, COPS2, PCNA, DPP3, COL6A1, GNS, EIF4A1, PFDN4, TCEA1, MAGOHB, DCTPP1, GDI1, PGM1, MDK, CANT1, DBN1, GSTP1, IGFBP6, WDR5, ELP1, NSUN2, NPEPPS, ARHGDIA, GANAB, TFG, OXCT1, BANF1, FEN1, HNRNPD, NIT2, SKP1, FARSB, RPL34, PSMD1, CAST, PABPC1, FKBP1A, PSMD11, CLIC1, ANP32B, FKBP2, LUC7L2, CS, HSPA4L, APEX1, IRGQ, ADK, GSTO1, MRC2, PCNP, MCM2, SRM, RPA1, HNRNPUL1, YWHAG, DYNLL1, APOA1, ARPC5, RPS14, TUBB4B, CTSB, PRPF19, NR2C2AP, RRAS2, RAB14, PGM3, CSTF2, PYGB, CHMP4B, SSRP1, NUDC, ATP6V1B2, COPS4, TMSB4X, TALDO1, SRP9, COL4A2, DCPS, ME1, HNRNPR, DDX17, CFL2
Column: mmc2.xlsx-secretome_1h30_n2_all_proteins-Unnamed_7

Genes (140): ANXA4, MT2A, LAP3, CLSTN1, CTSL, EEF1G, PPP2R1A, DBI, DSC2, AKAP12, TAF15, MTHFD1, IQGAP1, TALDO1, PLOD3, CRIM1, EPRS1, PTK7, HNRNPR, ABRACL, MATN2, HNRNPL, B4GALT1, FBLN1, HNRNPC, APEX1, TUBB4B, SF3B3, LMAN2, DSC3, KRT18, TMSB4X, ERP44, SAE1, VCP, PLAU, PYGL, HNRNPF, TAPBP, HNRNPDL, C3, H1-0, CTTN, NASP, LMNA, CMPK1, HSP90B1, PFAS, TUBB, PRMT1, LAMC1, WDR1, CCT7, PAFAH1B1, PRDX6, LAMB1, TFPI, RPS3, EXTL2, DSTN, ELOB, TFPI2, SDC4, FASN, XPO1, SRSF2, TMEM132A, PSMC3, PLIN3, CHMP1A, CNDP2, PLEC, EXT1, TWF1, FXYD2, PKM, EEF1D, CLTC, PLOD1, CFL1, EFEMP1, PDCD5, HSPD1, PYGB, TGM2, ACLY, SPTAN1, UXS1, AHNAK, PDGFC, COCH, SNRPF, LDHA, SERBP1, SPTBN1, PROCR, ECE1, CAND1, CTSV, G6PD, SRSF1, AARS1, TPT1, H4C1, ARPC4, LMNB2, PTPRF, PA2G4, ACTB, EIF3D, EZR, TNC, PSMC5, PSMD5, UBA1, EFNA1, TUBB8, RPS28, PCBP1, CLSTN3, ATIC, GAPDH, HNRNPU, HNRNPH3, KPNA2, VIM, TNFRSF12A, TUBA1A, HSPB1, TMSB10, RPLP1, PFKP, ACTN1, STRAP, BOLA2, ANG, ACAT2, GPC1, RAB7A, CSTB
Column: mmc3.xlsx-secretome_24h_n2_heatmap-T_Gene_names; mmc3.xlsx-secretome_24h_n2_heatmap-T_Gene_names_1

Genes (119): SRSF1, TAF15, TGM2, CHMP1A, ELOB, SNRPF, TALDO1, UXS1, PDCD5, PFKP, MTHFD1, SPTAN1, ATIC, LMAN2, TUBB8, HSPD1, XPO1, PRDX6, TMSB4X, CFL1, PSMD5, ABRACL, PLOD3, RPS3, HNRNPH3, G6PD, STRAP, DBI, EPRS1, SRSF2, CCT7, IQGAP1, GAPDH, PYGL, PDGFC, LMNA, PPP2R1A, PKM, PLAU, ANXA4, ARPC4, AKAP12, FXYD2, CRIM1, PAFAH1B1, WDR1, ERP44, AARS1, MT2A, CSTB, APEX1, NASP, C3, EEF1G, VCP, HNRNPC, CTTN, KPNA2, ACTN1, HNRNPR, TMEM132A, TNFRSF12A, TFPI2, SERBP1, HSPB1, EIF3D, CNDP2, PSMC3, SAE1, PCBP1, TUBA1A, PFAS, HSP90B1, RAB7A, RPS28, CMPK1, CLTC, TMSB10, LAP3, TPT1, KRT18, EXTL2, DSTN, TUBB4B, PLEC, PTK7, CAND1, PA2G4, H4C1, HNRNPDL, PYGB, ANG, TUBB, PSMC5, ACTB, PLIN3, TAPBP, ACAT2, EFNA1, FASN, AHNAK, H1-0, HNRNPL, SF3B3, TFPI, LDHA, UBA1, RPLP1, TWF1, SPTBN1, VIM, PRMT1, EEF1D, EZR, B4GALT1, LMNB2, HNRNPU, ACLY, HNRNPF
Column: mmc3.xlsx-secretome_24h_n2_clusters-Unnamed_2

Genes (21): FBLN1, CTSL, PROCR, LAMC1, CLSTN1, SDC4, DSC3, PTPRF, DSC2, LAMB1, ECE1, PLOD1, CTSV, EXT1, TNC, MATN2, CLSTN3, GPC1, COCH, EFEMP1, BOLA2
Column: mmc3.xlsx-secretome_24h_n2_clusters-Unnamed_14

Paper: PMC12005352 (part 1 of 7)
